Source: Rummagene, which extracts columns of genes from supplementary tables. Genes are given as human symbols even where the study used another organism, and not in the table's order.

Genes (33): ADM, AGER, AMBP, BCHE, C2, CD14, CD40LG, CD5L, CLEC3B, CNTN1, COL18A1, CRP, CXCL16, DPP4, EFEMP1, FGG, GDF15, GP5, GRN, HPX, IL6ST, KLKB1, LPA, MCAM, MMP8, MMP9, MPO, NCAM1, PON1, REG1A, SAA1, SELP, SERPINA10
Column: 41598_2023_35098_MOESM1_ESM.docx-0-Protein
Caption: outcome by mimicking randomized control trials using genetic variants as instrumental variables (IVs; Fig. **S1**)  Supplementary Information

Paper: PMC10192300
